Paper: PMC7657979
Source: Rummagene, which extracts columns of genes from supplementary tables. Genes are given as human symbols even where the study used another organism, and not in the table's order.

Column: NIHMS1566239-supplement-2.xlsx-Supplementary_Table_2-Unnamed_26
Caption: traits was seen for the analyses with the other disorders as the outcome variable (**Supplementary Table 1**)
Genes (136): ASCL1 GIGYF2 CNOT1 RPS6KL1 VPS45 CHRNA3 PMFBP1 BNIP3L ZNF536 CLCN3 ITIH1 RSRC1 CALN1 ZEB2 ARL14EP ETF1 FXR1 FURIN PLA2G15 FTCDNL1 SHISA9 LRFN5 RGS6 JADE2 SEMA6D FOXP2 RPTOR CNTN4 TENM2 ELAVL2 RBFOX1 TMEM219 TSNARE1 VRK2 ADD3 DGKZ RFT1 FHIT TFAP2D CREB5 SSBP2 TMEM106B NT5C2 ZSWIM6 BEND4 GATAD2A MSL2 ZSCAN23 ASTN2 MYO18A NSD3 ATP2A2 TCF4 DGKI ZNF804A TENM4 OPCML SF3B1 SMG6 SOX5 MMP16 PDE4B PCNX3 OLFM4 TFAP2B DIP2C SNAP91 STAT6 NCAN MEF2C FOXP1 GSDME MSRA PGBD1 AIG1 CPEB1 ENOX1 HCN1 GABBR2 SLC25A17 L3MBTL2 RPS6KA2 SRPK2 CACNA1C ZSCAN2 PRKD1 CACNB2 AKT3 PPP1R16B PTPRF CACNA1I BCL11B GRIN2A STAU1 SPAG16 GRM3 CCDC175 LMAN2L TRANK1 PSD3 STAG1 ATXN7 TCF20 ST3GAL3 RAI1 HLF KLF16 RERE CSMD1 TACC1 MRTFA IMMP2L SEC11A DRD2 EMX1 SYNGAP1 GPM6A RCN1 MPHOSPH9 ARFGEF2 ALMS1 DENND1A DCC PPP1R13B SORCS3 CUL3 RBM26 NRGN NR4A2 WSCD2 SLC39A8 GDNF RIMS1 FADS2 IGSF9B MAD1L1

Column: NIHMS1566239-supplement-2.xlsx-Supplementary_Table_3-Unnamed_5
Caption: traits was seen for the analyses with the other disorders as the outcome variable (**Supplementary Table 1**)
Genes (20): REXO1 VPS29 XPNPEP1 RNASEH2C TIE1 IFT81 CSE1L PCDHA8 MYO16 CDC20 FAM167A RC3H1 PCDHA7 SLC2A9 PCDHA4 MAD1L1 HTR1D CTDSP2 MPL RERE

Column: NIHMS1566239-supplement-2.xlsx-Supplementary_Table_4-Unnamed_4
Caption: traits was seen for the analyses with the other disorders as the outcome variable (**Supplementary Table 1**)
Genes (13): CNNM2 RNASEH2C NEGR1 PCCB MEF2C VPS29 PRSS16 PCDHA7 MAD1L1 MPL TIE1 RC3H1 HTR1D

Column: nihms-1566239.nxml--nearestGene
Caption: more significantly associated in the conditional analysis than the unadjusted analysis are shown in **Table 4**  Results for SNPs that were genome-wide significant in the conditional analysis and have larger estimated conditional effect sizes than in the original GWASWSCD2ARFGEF2CREB5KLF16CALN1RP11-467I7.1RPS18P6GDNFDIP2CTACC1RP11-160H22.3MSL2ARL14EPSRPK2CCDC175ELAVL2SSBP2ADD3STAU1MEF2CRCN1CARM1P1RERETFAP2DENSG00000270234ST3GAL3SPAG16SEMA6DSOX7
Genes (24): MEF2C SRPK2 DIP2C GDNF CALN1 RERE WSCD2 KLF16 MSL2 ARFGEF2 SPAG16 ST3GAL3 ELAVL2 SSBP2 SEMA6D ARL14EP TACC1 STAU1 SOX7 TFAP2D RCN1 CCDC175 ADD3 CREB5
